Paper: PMC9356956
Gene lists read by software from the paper's tables and supplementary files (Rummagene). Names were converted to human gene symbols, whatever the organism studied; row order is not kept.

Column: 10902_2022_538_MOESM1_ESM.xlsx-Online_Resource_Table_1-Online_Resource_Table_1
Caption: Supplementary file1 (XLSX 31 kb)
Genes (13): CNR1 COMT CRHR1 CSE1L CYP19A1 DIO2 KSR1 NMUR2 OXT OXTR PER3 RAPGEF6 VEGFA

Column: 10902_2022_Article_538.nxml--Gene_polymorphism
Caption: et al., 2021 of our search process is depicted in Fig. 1. Of the 11,**4**  Results additive association analysis VNTRs UKBDAT1DRD4SLC6A4: rs25531SLC6A4: 5HTTLPRMAOA
Genes (12): CNR1 COMT CRHR1 CSE1L CYP19A1 DIO2 KSR2 NMUR2 OXT OXTR RAPGEF6 VEGFA
